Paper: PMC8477535 (part 23 of 25)
Gene lists read by software from the paper's tables and supplementary files (Rummagene). Names were converted to human gene symbols, whatever the organism studied; row order is not kept.

Column: 12943_2021_1419_MOESM15_ESM.xls-C1_FB-1-Unnamed_0; 12943_2021_1419_MOESM15_ESM.xls-C1_FB-1-Gene
Caption: the type-1-associated chemokines CXCL9 and CXCL10 in myeloid cells, fibroblasts and endothelial cells (Tables S**14**)  Additional file 15: Table S14
Genes (1012): ABI3BP, ABRAXAS1, ACKR4, ACTB, ACTG1, ACTR1A, ACTR3, ADAMDEC1, ADD3, ADGRD1, ADH1B, ADIRF, ADM, AGTRAP, AHNAK, AHR, AK1, AK3, ALDH2, ALDOA, ALG3, ALG8, ANAPC11, ANGPTL4, ANGPTL5, ANKRD10, ANKRD12, ANPEP, ANTXR1, ANXA1, ANXA6, AOX1, AP2S1, AP3S1, APELA, APOE, APOL1, APP, APRT, AQP1, ARF4, ARHGAP29, ARHGDIA, ARHGDIB, ARID4A, ARID4B, ARL6IP4, ARPC1B, ASS1, ATF5, ATL3, ATOX1, ATP1A1, ATP5F1B, ATP5F1E, ATP5MC1, ATP5MC3, ATP5ME, ATP5MF, ATP5MJ, ATP5MK, ATP5PD, ATP5PF, ATP6V0B, ATP6V1G1, ATRX, AUP1, AURKAIP1, AXL, B2M, BASP1, BATF3, BCAP29, BCAP31, BCCIP, BDH2, BHLHE40, BIRC3, BNIP3L, BOLA3, BST2, BTG1, BTG3, C11orf24, C11orf98, C19orf53, C1QTNF1, C1R, C1S, C1orf21, C2, CALHM6, CALR, CALU, CAPG, CAPNS1, CAPZB, CASP1, CAV1, CCDC107, CCDC124, CCDC167, CCL19, CCL5, CCN5, CCND1, CCNI, CCNL1, CCR7, CCT5, CCT6A, CCT7, CD151, CD24, CD247, CD248, CD37, CD3D, CD3E, CD52, CD59, CD74, CD81, CD82, CDC26, CDC37, CDC42EP1, CDK2AP1, CDK2AP2, CDKN1A, CDKN1B, CDKN2C, CEBPD, CENPC, CENPX, CERT1, CFD, CFH, CFL1, CH25H, CHCHD2, CHD2, CHL1, CIAO2B, CIB1, CIMAP1B, CIRBP, CIRSR, CISD1, CISD2, CISD3, CISH, CLEC2B, CLEC3B, CLIC1, CLIC2, CLIC4, CLIP3, CLSTN3, CMSS1, CNIH1, CNIH4, CNN3, COA3, COA4, COL12A1, COL15A1, COL18A1, COL6A2, COMMD6, COPE, COPS6, COPS8, COPS9, COX20, COX5A, COX5B, COX6A1, COX6B1, COX7A1, COX7A2, COX7B, COX8A, COXFA4, CPE, CPQ, CRIP1, CRYAB, CSDE1, CSNK2B, CSTB, CTBS, CTHRC1, CTSH, CTSK, CTSL, CTSS, CX3CL1, CXCL1, CXCL10, CXCL12, CXCL13, CXCL2, CXCL3, CXCL9, CXCR4, CYB5A, CYB5R3, CYCS, CYLD, CYP19A1, CYP27A1, CYP7B1, DAAM1, DAD1, DBI, DDIT3, DDR2, DDX17, DDX21, DDX24, DDX39A, DEF8, DEPP1, DIDO1, DIO2, DKK2, DNAJB11, DNAJC15, DNAJC3, DOK5, DPH3, DPT, DPYSL2, DST, DUT, DYNC2LI1, DYNLL1, DYNLT3, EBNA1BP2, ECM1, ECM2, EDEM2, EEA1, EEF1A1, EEF1G, EEF2, EFEMP1, EGLN3, EIF1, EIF1AX, EIF2S1, EIF2S3, EIF3E, EIF3F, EIF3H, EIF3L, EIF4B, EIF4EBP1, ELL2, ELOB, ELOC, ELOVL1, ELP5, EMC7, EMP1, EMP3, ENG, ENO1, ENTPD1, ENY2, EPDR1, EPHX2, ERAP2, ERCC1, ERH, ETFA, EVL, EZR, F10, F2R, FABP5, FAM111A, FAM177A1, FAM20C, FAS, FAT1, FBLN1, FBN1, FGF7, FGL2, FH, FILIP1L, FKBP10, FKBP1A, FKBP2, FKBP5, FLT3LG, FN1, FNBP1, FRMD6, FSTL1, FSTL3, FTH1, FTL, FUNDC2, FUOM, FXYD6, FYB1, G0S2, GALK1, GALNT15, GALNT2, GAPDH, GBP1, GBP2, GBP4, GBP5, GCC2, GEM, GFPT2, GGT5, GIMAP4, GIMAP7, GJA1, GLDN, GLRX, GLUL, GMFG, GMPPB, GNB2, GNG10, GNG5, GOLGB1, GOLT1B, GPNMB, GPX3, GPX4, GSN, GSTP1, GTF2A2, GTF3C6, GYG1, GYPC, H1-0, H1-4, H2AZ1, H3-3B, H4C3, HBP1, HEBP1, HES1, HIF1A, HIGD1A, HINT1, HLA-A, HLA-B, HLA-C, HLA-DPA1, HLA-DPB1, HLA-DRA, HLA-DRB1, HLA-E, HLA-F, HM13, HMGN2, HNMT, HNRNPDL, HOXC9, HP1BP3, HPGD, HS6ST1, HSBP1, HSD11B1, HSD17B10, HSD3B7, HSP90B1, HSPA2, HSPA5, HSPB8, HSPD1, HSPE1, HSPG2, HSPH1, HTRA3, HYOU1, IDH2, IER2, IER3, IER3IP1, IFI27, IFI27L2, IFI44L, IFI6, IFIT3, IFITM2, IFITM3, IFNGR1, IGBP1, IGF1, IGFBP3, IGFBP4, IGFBP6, IGFBP7, IKBIP, IL13RA2, IL15, IL15RA, IL1R1, IL32, IL33, IL33R, IL34, IL4I1, IL6ST, IMP4, INSIG1, IQGAP2, IRF1, ISCU, ISG15, ISLR, ISOC2, ITGA1, ITGA5, ITGB1BP1, ITIH5, JADE1, JOSD2, JPT1, JUN, JUNB, KDELR2, KDELR3, KMT2A, KMT2E, KRT14, KRT16, KRT5, KRT6A, KRTCAP2, KRTDAP, LAMTOR1, LAMTOR2, LAMTOR5, LAP3, LAPTM5, LAT, LDAF1, LDHA, LETMD1, LGALS1, LGALS3BP, LGALS7B, LGALS9, LIFR, LIMD2, LITAF, LMAN1, LMAN2, LMCD1, LMO4, LNX1, LOX, LRP1, LRRC32, LRRC59, LRRFIP2, LRRN4CL, LSAMP, LSM7, LTB, LUM, LY6D, LY96, LYPLAL1, MAF, MAFB, MAGOH, MAGOHB, MAL, MAN1A1, MAN2A1, MAN2B1, MANF, MAP1LC3A, MAPKAPK3, MARCKS, MCTS1, MDH2, MDK, MEDAG, MEIS2, MEOX2, MESD, METRNL, MFAP5, MGST1, MGST3, MICOS10, MICOS13, MIF, MKKS, MLF2, MOXD1, MRGPRF, MRPL20, MRPL24, MRPL27, MRPL3, MRPL36, MRPL41, MRPL45, MRPL50, MRPL52, MRPS12, MRPS15, MRPS16, MRPS34, MSC, MT-CO1, MT-ND1, MT1A, MT1E, MT1G, MT1M, MT1X, MT2A, MTCH2, MTLN, MVP, MX1, MX2, MXRA5, MYCBP2, MYDGF, MYH9, MYL12B, MYL6, MYLK, N4BP2L2, NAA38, NACA, NAMPT, NANS, NCK1, NCOA7, NCOR2, NDUFA11, NDUFA13, NDUFA3, NDUFA6, NDUFAB1, NDUFAF3, NDUFB11, NDUFB2, NDUFB3, NDUFB4, NDUFB6, NDUFB7, NDUFB9, NDUFC1, NDUFC2, NDUFS5, NDUFS6, NDUFS8, NDUFV2, NEDD8, NFE2L3, NFIA, NFIB, NFIL3, NFKB2, NHP2, NID2, NIFK, NINJ1, NME1, NME2, NNMT, NOP10, NOP16, NOP53, NPC2, NR4A1, NRN1, NTMT1, NUB1, NUCB1, NUDT5, OAZ1, OLFML1, OPTN, ORMDL2, OSBPL1A, OSBPL8, OSR1, OST4, OSTC, OVCA2, P4HA2, PA2G4, PABPC1, PALLD, PAM16, PARP14, PCBP1, PCDH18, PCMTD1, PCSK1, PDCD4, PDCD5, PDGFD, PDGFRL, PDIA3, PDIA4, PDPN, PFDN2, PFDN5, PFN1, PGAM1, PGK1, PGLS, PHACTR2, PHB1, PHF3, PI16, PID1, PIK3IP1, PIM2, PKDCC, PKM, PLA2G2A, PLAAT4, PLAC9, PLAUR, PLEKHH2, PLEKHJ1, PLIN3, PLOD2, PLP2, PLPP1, PLPP3, PLS3, PLSCR1, PLTP, PLXNA4, PMPCB, PNISR, PNRC1, PODN, POLR2F, POLR2J, POLR2L, POMP, PPDPF, PPIA, PPIB, PPIC, PPP1CC, PPP1R15A, PPP2R1A, PRDX1, PRDX3, PRDX4, PRDX6, PRELP, PRKACB, PROCR, PRR5, PRRC2C, PRRX2, PRXL2A, PSAP, PSENEN, PSMA7, PSMB10, PSMB3, PSMB5, PSMB6, PSMB9, PSMC3, PSMD2, PSMD8, PSMD9, PTGDS, PTGER4, PTGFRN, PTPRC, PTPRG, PTX3, PXDC1, PYCR1, PYURF, QPCT, RAB10, RAB13, RAB31, RABAC1, RABGAP1, RAC2, RACK1, RAMP3, RAN, RARRES2, RASD1, RBL2, RBM8A, RBP5, RBX1, RC3H2, RCN3, REEP5, REL, RENBP, RER1, RESF1, RETREG1, REXO2, RFC1, RFTN1, RGS16, RHOA, RHOB, RHOC, RNASEH2C, RNASET2, RNF115, RNH1, ROBO1, ROMO1, ROR1, RPL10A, RPL13, RPL13A, RPL17, RPL18, RPL18A, RPL21, RPL22, RPL22L1, RPL23A, RPL24, RPL26, RPL26L1, RPL29, RPL3, RPL30, RPL34, RPL35A, RPL37, RPL38, RPL4, RPL5, RPL6, RPL7, RPN1, RPS14, RPS15A, RPS17, RPS18, RPS19BP1, RPS2, RPS20, RPS23, RPS26, RPS27, RPS29, RPS3, RPS3A, RPS4X, RPS6, RPS9, RSU1, RTL8C, RUNX1, RUVBL1, S100A10, S100A11, S100A13, S100A16, S100A2, S100A4, S100A6, S100A7, S100A8, S100A9, SAR1A, SAR1B, SARAF, SAV1, SCPEP1, SDC2, SEC13, SEC61A1, SEC61B, SEC61G, SELENOF, SELENOH, SELENOP, SELENOS, SELENOW, SEM1, SERF2, SERPINB4, SERPINE2, SERPING1, SERPINH1, SF3A1, SF3B1, SF3B6, SFN, SFRP1, SFRP2, SFT2D1, SH3BGRL, SH3BGRL3, SIVA1, SLC1A5, SLC25A3, SLC25A5, SLC29A1, SLC2A3, SLC38A5, SLC39A14, SLC66A3, SLC9A9, SLFN5, SLIRP, SLIT3, SLPI, SMAP1, SMARCB1, SMIM12, SNED1, SNRNP40, SNRPA, SNRPB, SNRPB2, SNRPD1, SNRPE, SNRPF, SNRPG, SNU13, SOX4, SPAG16, SPARCL1, SPCS1, SPCS2, SPCS3, SPOCK1, SPON1, SPTBN1, SPTSSA, SQSTM1, SRA1, SRGN, SRI, SRM, SRP14, SRPRB, SRPX, SRSF2, SRSF3, SRSF5, SS18L2, SSBP2, SSPN, SSR1, SSR3, SSR4, STAT1, STEAP1, STEAP2, STEAP4, STMN3, STOM, STRAP, SUMO1, SURF4, SVEP1, SWI5, SYNE1, SYNGR2, TAGLN2, TANC1, TAPBP, TAX1BP1, TBC1D17, TBCB, TBX3, TCF12, TCF4, TCP1, TES, TGFBR2, TGFBR3, THBS1, THBS2, THRAP3, TIMM13, TIMM50, TIMM8B, TIMP1, TKT, TM9SF1, TMA7, TMED10, TMED2, TMED9, TMEM119, TMEM120A, TMEM123, TMEM14A, TMEM150C, TMEM165, TMEM167A, TMEM176A, TMEM176B, TMEM208, TMEM219, TMEM258, TMEM35B, TMEM45A, TMSB10, TMSB4X, TMTC1, TNC, TNFAIP3, TNFRSF14, TNFRSF1A, TNFSF10, TNFSF13B, TNRC6B, TNXB, TOMM5, TOMM7, TOR3A, TPD52L2, TPI1, TPM1, TPM3, TPST1, TRAM1, TRAPPC5, TRAPPC6A, TRIM22, TRIR, TRMT112, TSC22D1, TSPAN11, TSPO, TUBA1B, TUBA1C, TUBB, TUBB2A, TUBB3, TUBB4B, TUBB6, TUBG1, TUFM, TWIST2, TXN, TXNDC15, TXNDC17, TXNIP, UAP1, UBC, UBD, UBE2A, UBE2L6, UBE2N, UBL5, UBR4, UFD1, UFM1, UGDH, UNC119, UQCC2, UQCC3, UQCR10, UQCR11, UQCRC2, UQCRFS1, UQCRQ, UVRAG, VCAM1, VCAN, VDAC1, VIM, VPS29, WARS1, WASHC2A, WASHC2C, WBP2, WSB1, XAF1, XPA, YBX3, YIF1A, YIF1B, ZBTB16, ZBTB20, ZEB2, ZFP36, ZFP36L1, ZFP36L2, ZNF106, ZNF593, ZNFX1, ZNRD2, ZYX

Column: 12943_2021_1419_MOESM15_ESM.xls-C2_TC-2-Unnamed_0; 12943_2021_1419_MOESM15_ESM.xls-C2_TC-2-Gene
Caption: the type-1-associated chemokines CXCL9 and CXCL10 in myeloid cells, fibroblasts and endothelial cells (Tables S**14**)  Additional file 15: Table S14
Genes (578): ABRACL, ACOT7, ADI1, AHI1, ALOX5AP, ANAPC11, ANKRD28, ANP32B, ANXA1, ANXA2, ANXA5, AP2S1, APP, ARF5, ARHGAP4, ARHGDIA, ARID5A, ARID5B, ARL2, ARL4A, ARL6IP4, ARL6IP6, ARPC1B, ATF5, ATP5F1E, ATP5IF1, ATP5MC1, ATP5MC3, ATP5ME, ATP5MJ, ATP5MK, ATP5PF, ATP6V0B, ATP6V0C, AURKAIP1, B2M, BACH1, BAIAP3, BNIP3L, BOLA3, BTG1, BTG2, BUD31, C11orf98, C12orf75, C19orf25, C19orf53, CAMK4, CARD16, CBR1, CCDC124, CCDC167, CCL18, CCM2, CCND2, CCNI2, CCR7, CCT8, CD37, CD3E, CD3G, CD44, CD48, CD52, CD53, CD58, CD69, CD70, CD74, CD79A, CD82, CD84, CD8A, CD9, CD96, CD99, CDCA7, CDHR3, CDK2AP2, CDK6, CDO1, CENPM, CENPU, CENPW, CFLAR, CHD2, CHN1, CHRNA6, CHST12, CIAO2B, CIRBP, CISD2, CKLF, CNN2, COA3, COPE, CORO1A, CORO1B, COX14, COX17, COX5A, COX5B, COX6A1, COX6B1, COX7A2, COX7B, COX7C, COX8A, CRIP1, CSDE1, CST7, CSTB, CTBS, CTSB, CTSC, CXCL13, CXCR4, CYBA, CYLD, CYRIB, DBI, DDIT4, DDT, DDX5, DDX6, DNAJB1, DNAJC15, DNAJC9, DNMT1, DOK2, DPM2, DPY30, DSTN, DTYMK, DUSP1, DUT, DYNLL1, DYNLRB1, DYNLT1, EDF1, EEF1A1, EEF1D, EEF1G, EIF1AX, EIF3E, EIF3F, EIF3H, EIF3L, EIF4B, EIF4G2, EIF5A, EMC6, EPB41, EPC1, EPHX2, ERH, ETV1, EVI2B, EVL, EZR, FABP5, FAM177A1, FAU, FCMR, FEN1, FKBP11, FKBP2, FKBP5, FLOT1, FNTA, FTH1, FTL, FUS, FXYD5, FYB1, GADD45B, GATA3, GIMAP4, GIMAP7, GINS2, GIT2, GNG13, GNG4, GNG5, GNLY, GPR183, GSTA4, GSTK1, GTF2A2, GTF3C6, GYPC, H1-0, H1-3, H1-4, H2AC25, H2AZ1, HBP1, HELLS, HIF1A, HLA-A, HLA-B, HLA-C, HLA-F, HMGB1, HMGB2, HMGN2, HMGN3, HNRNPK, HPGDS, HSP90B1, HSPB1, HSPE1, ICAM3, ICOS, IDH2, IER2, IFITM1, IFITM3, IFT25, IGFL2, IKZF2, IL16, IL32, IL6R, INSIG1, IQGAP1, ISG20, IST1, ITGB1, ITGB2, ITPR1, JTB, JUN, JUNB, KAT6B, KCNMA1, KGD4, KIR2DL3, KLHL42, KRT14, KRT16, KRT17, KRT5, KRT6A, KRT7, KRTCAP2, KRTDAP, LAIR2, LAMTOR2, LAMTOR5, LAT, LCP2, LEF1, LGALS1, LGALS7, LGALS7B, LIMD2, LIMS1, LIMS2, LITAF, LMNA, LMO4, LRRN3, LSM6, LSM7, LTA, LTB, LY6D, LY6E, MAD2L1, MAF1, MAL, MCM3, MCM5, MCM7, MCTS1, METTL26, MFNG, MGST3, MICAL2, MICOS13, MIF, MRPL11, MRPL17, MRPL27, MRPL34, MRPL41, MRPL51, MRPL52, MRPL57, MRPS11, MRPS16, MRPS18C, MRPS21, MRPS34, MRPS6, MT-CO2, MT-CO3, MT-CYB, MT-ND1, MT-ND2, MT1X, MT2A, MTDH, MTHFD2, MTLN, MYDGF, MYL12A, MYL12B, MYL6, MZT1, NAA38, NAP1L4, NASP, NBAS, NCOR2, NDFIP2, NDUFA1, NDUFA11, NDUFA2, NDUFA6, NDUFAF3, NDUFB11, NDUFB2, NDUFB3, NDUFB4, NDUFB6, NDUFB7, NDUFC1, NDUFC2, NDUFS3, NDUFS5, NDUFS6, NDUFS7, NDUFS8, NDUFV2, NEDD8, NHP2, NINJ1, NME1, NME2, NOP10, NR4A2, OAZ1, ORMDL2, OST4, OSTC, PABPC1, PAGE5, PASK, PCLAF, PCMT1, PCNA, PDCD1, PDCD5, PDIA3, PFDN2, PFDN4, PFDN6, PFN1, PGLS, PHF5A, PHPT1, PI16, PIM2, PLAAT4, PLEK, PLP2, PNKD, PNRC1, POLR2F, POLR2I, POLR2L, POMP, POP5, PPDPF, PPIB, PPP1CC, PPP1R15A, PRDX3, PRDX4, PRG4, PRKACB, PSMA3, PSMA4, PSMA7, PSMB2, PSMB3, PSMB4, PSMB8, PSMB9, PSMG1, PTGES3, PTHLH, PTP4A3, PTPRN2, PTTG1, PYURF, RAB2A, RABAC1, RABGAP1L, RAN, RANBP1, RASA4, RASSF5, RB1CC1, RBL2, RBMS1, RBX1, RCSD1, RDH10, REEP5, REXO2, RGS1, RHBDD2, RHOC, RHOH, RNASET2, RNF149, RNF19A, ROMO1, RPA1, RPA2, RPA3, RPL10A, RPL13, RPL13A, RPL26L1, RPL27A, RPL30, RPL36AL, RPL4, RPL7, RPLP0, RPLP1, RPS17, RPS18, RPS19, RPS2, RPS20, RPS26, RPS27L, RPS29, RPS3A, RPS6, RSL1D1, RTKN2, S100A10, S100A11, S100A2, S100A4, S100A6, S100A7, S100A8, S100A9, SAMSN1, SARAF, SAT1, SATB2, SCG2, SCML4, SEC11A, SEC11C, SEC61B, SEC61G, SELENOH, SELENOK, SEPTIN9, SERF2, SERPINB4, SERPINB9, SF3B1, SFN, SH2D2A, SH3BGRL3, SIRPG, SIVA1, SLA, SLAMF1, SLC25A3, SLC2A3, SLFN5, SLIRP, SNRNP25, SNRPB, SNRPB2, SNRPD1, SNRPD2, SNRPE, SNRPF, SNRPG, SNX20, SOX4, SPCS1, SPCS2, SPG7, SPN, SPNS1, SQSTM1, SRGN, SRRT, SRSF2, SRSF3, SRSF5, SSB, SSNA1, SSR4, ST7, STARD3NL, STK17A, STMN1, SUB1, SUMO1, SUSD4, TALDO1, TAP1, TBCA, TC2N, TCF7, TERF2IP, TEX30, TIAM1, TIMM13, TIMM8B, TMA7, TMEM106B, TMEM106C, TMEM256, TMEM258, TMSB10, TMSB4X, TNFRSF18, TNFRSF25, TNIK, TNIP3, TOB1, TOMM5, TOX, TPR, TRIR, TRMT112, TSC22D1, TSC22D3, TSHZ2, TSPAN5, TSPO, TSTD1, TUBA1A, TXN, TXNDC17, UBC, UBE2I, UBE2N, UBE2T, UBL5, UNG, UQCC2, UQCR10, UQCR11, UQCRC2, UQCRFS1, UQCRQ, VDAC1, VDAC2, VIM, WDR83OS, YIF1A, YME1L1, YWHAZ, ZC3HAV1, ZFP36, ZFP36L1, ZG16B, ZNF292, ZNF365, ZNF800, ZNRD2, ZWINT

Column: 12943_2021_1419_MOESM15_ESM.xls-C3_DC-1-Unnamed_0; 12943_2021_1419_MOESM15_ESM.xls-C3_DC-1-Gene
Caption: the type-1-associated chemokines CXCL9 and CXCL10 in myeloid cells, fibroblasts and endothelial cells (Tables S**14**)  Additional file 15: Table S14
Genes (536): ACTB, ACTN1, AFF4, AIF1, ALDH2, ALOX15, ANAPC11, ANP32B, ANPEP, ANXA1, AOAH, AP2A2, AP2S1, APBB1IP, APRT, AQP3, AREG, ARF5, ARHGDIA, ASGR1, ATF3, ATF5, ATP1B1, ATP2B1, ATP5F1E, ATP5ME, ATP5MF, ATP5MJ, ATP5MK, ATP6V0B, ATP6V1F, AURKAIP1, AVPI1, BCL2A1, BHLHE40, BIRC3, BLOC1S1, BLOC1S6, BLVRA, BLVRB, BRD2, BRI3, BTG1, BTG2, C11orf98, C1QC, C1orf162, C1orf54, CAPG, CAPNS1, CAT, CCDC124, CCL13, CCL17, CCL18, CCND2, CCNL1, CCR7, CD14, CD151, CD163, CD1A, CD1B, CD1C, CD1E, CD209, CD37, CD48, CD55, CD59, CD68, CD69, CD74, CD83, CD9, CD93, CD99, CDC42EP3, CDC42SE2, CDKN1A, CDKN1B, CENPX, CFL1, CFP, CHCHD7, CHD1, CHD2, CHLSN, CHMP2A, CIAO2B, CIB1, CIRBP, CKS2, CLEC10A, CLEC4A, CLIC1, CLTA, CLTC, COA3, COLGALT1, COPS9, COX17, COX5A, COX5B, COX6A1, COX6B1, COX7A2, COX7B, COX8A, CPVL, CRIP1, CSF2RA, CSRNP1, CST3, CSTB, CTDNEP1, CTSB, CTSC, CTSD, CTSH, CTSS, CTSZ, CX3CR1, CXCL10, CXCL13, CXCL8, CXCL9, CXCR4, CYLD, CYTIP, DAB2, DAPP1, DDX5, DNM2, DUSP2, DUT, DYNLL1, DYNLT1, EDF1, EEF1A1, EEF1G, EEF2, EIF2AK2, EIF3D, EIF3E, EIF3F, EIF3H, EIF3L, EIF4B, EIF4EBP1, EIF5, ELOB, ELOC, EMP1, EMP3, ETV3, EVI2B, F13A1, FCER1A, FCER1G, FCGR2A, FGL2, FKBP1A, FKBP2, FKBP5, FLNA, FNBP1, FRMD4B, FSCN1, FTH1, FTL, FUOM, FUS, G0S2, GABARAP, GADD45B, GALK1, GAPDH, GBP1, GBP2, GBP4, GBP5, GCA, GEM, GGT5, GLA, GLUL, GNAI2, GNG5, GPR183, GRB2, GSAP, GTF2B, GTF2H5, GUSB, HCFC1R1, HCST, HDAC9, HIGD1A, HLA-DMA, HLA-DMB, HLA-DOB, HLA-DPA1, HLA-DPB1, HLA-DQA1, HLA-DQA2, HLA-DQB1, HLA-DQB2, HLA-DRA, HLA-DRB1, HLA-DRB5, HNRNPA1, HSBP1, HSPA6, ICAM1, ICAM3, IDO1, IER2, IER5, IFI6, IFITM1, IFNGR1, IFNGR2, IGBP1, IL10RA, IL18, IL1B, IL4I1, INSIG1, IRF1, IRF8, ISCU, ISG15, ITGAX, ITGB2, JAML, JOSD2, JPT1, JTB, JUN, JUNB, KLF10, KLF6, KRT14, KRT16, KRT17, KRT5, KRT6A, KRTCAP2, KRTDAP, LAMP1, LAMP3, LAMTOR2, LAP3, LAT, LCP1, LDHA, LDHB, LGALS1, LGALS2, LGALS3, LGALS7B, LITAF, LPCAT2, LRRFIP2, LSP1, LTB, LY6D, LY6E, LYZ, MAF, MAFF, MAN2B1, MANF, MAP3K8, MAPK1, MCTP1, MEF2C, METRNL, MFSD1, MFSD12, MICOS10, MICOS13, MIF, MMP9, MRC1, MRPL27, MRPL41, MRPL52, MRPL57, MRPS12, MS4A4A, MS4A6A, MS4A7, MT-ATP8, MT-ND1, MT-ND4, MT-ND4L, MT-ND5, MT-ND6, MT1E, MT1F, MT1X, MT2A, MTDH, MTLN, MX1, MYD88, MYDGF, MYL6, MYO1E, MYO1G, NACA, NAP1L1, NCOA7, NDRG2, NDUFA11, NDUFA13, NDUFA3, NDUFA6, NDUFAF3, NDUFB10, NDUFB11, NDUFB2, NDUFB7, NDUFC1, NDUFS5, NDUFS6, NDUFS7, NDUFS8, NEDD8, NFKBID, NIBAN2, NINJ1, NLRP3, NME1, NOL7, NOP10, NOP53, NPM1, NR4A2, NR4A3, NRG1, NRROS, NUB1, NUDT16, OAZ1, ORMDL2, OST4, PABPC1, PAPSS2, PARP14, PCBP1, PDCD5, PDE4B, PDIA3, PDIA4, PDXK, PFN1, PGLS, PHACTR1, PHPT1, PIAS1, PIM2, PLAUR, PLEC, PLEK, PLP2, PNISR, PNN, PNRC1, POLR2L, POU2F2, PPA1, PPDPF, PPP1CC, PPP1R15A, PRCP, PSMA7, PSMD9, PTGER4, PTPN1, PTPRC, PYURF, RAB2A, RABAC1, RAC1, RASGEF1B, RBBP6, RBX1, REEP5, REL, RGL1, RGS1, RHOG, RIPK2, RNASE1, RNASEH2C, RNASET2, RNF181, ROMO1, RPL10A, RPL13, RPL13A, RPL14, RPL15, RPL17, RPL21, RPL23, RPL23A, RPL24, RPL26, RPL27A, RPL3, RPL30, RPL37, RPL37A, RPL39, RPL4, RPL5, RPL6, RPL7, RPL9, RPLP0, RPS14, RPS18, RPS2, RPS20, RPS23, RPS25, RPS27, RPS27L, RPS29, RPS3, RPS3A, RPS4X, RPS6, RPSA, RSRP1, S100A10, S100A11, S100A12, S100A2, S100A4, S100A6, S100A7, S100A8, S100A9, SAMD9, SARAF, SCAND1, SEC61B, SEC61G, SELENOW, SERF2, SERP1, SERPINB4, SERPINB9, SERPINF1, SERPING1, SESN3, SGK1, SH3BGRL, SH3BGRL3, SLAMF8, SLC11A1, SLC16A3, SLC25A36, SLC25A6, SLC2A3, SLC38A1, SLC66A3, SLCO2B1, SNRPB2, SNRPE, SNX29, SPCS3, SPN, SQSTM1, SRP14, SRSF5, STAB1, STAT1, STX11, SUB1, TCIRG1, TGFBI, THBS1, TIMM13, TIMM8B, TIPARP, TMA7, TMEM141, TMEM167A, TMSB10, TNF, TNFAIP3, TNFAIP8, TNFSF10, TOB2, TOMM5, TOR3A, TRAF1, TRIR, TSC22D3, TSPO, TUBA1A, TUBA1B, TXN, TXNDC17, TYMP, TYROBP, UBD, UBE2D2, UBE2E2, UBE2J1, UBL5, UNC119, UPP1, UQCC2, UQCR10, UQCR11, UQCRQ, UVRAG, VAMP8, VCAN, VMA21, VPS35, WARS1, WSB1, YWHAH, ZC3H12A, ZFP36, ZFP36L1, ZNF593, ZYX

Column: 12943_2021_1419_MOESM15_ESM.xls-C4_TC-3-Unnamed_0; 12943_2021_1419_MOESM15_ESM.xls-C4_TC-3-Gene
Caption: the type-1-associated chemokines CXCL9 and CXCL10 in myeloid cells, fibroblasts and endothelial cells (Tables S**14**)  Additional file 15: Table S14
Genes (496): ABRACL, ACOT7, ACTN4, ACYP1, ADI1, AHI1, ALDOA, ALOX5AP, ANAPC11, ANKRD28, ANP32B, ANXA1, ANXA2, AP1M1, APOBEC3C, APP, ARF5, ARHGDIA, ARID5B, ARL4A, ARL6IP4, ARL6IP6, ARPC1B, ASPM, ATF5, ATP5F1E, ATP5IF1, ATP5MC1, ATP5MC3, ATP5MJ, ATP5MK, ATP5PF, ATP6V0B, ATP6V0C, AURKAIP1, B2M, BACH1, BAIAP3, BIRC3, BNIP3L, BOLA3, BTG2, C12orf75, CBLL1, CBR3, CCL18, CCNA2, CCR7, CD37, CD3G, CD40LG, CD48, CD52, CD58, CD63, CD70, CD74, CD79A, CD82, CD84, CD8A, CD9, CD96, CDHR3, CDK1, CDK2AP2, CDKN1A, CDO1, CENPW, CHD1, CHN1, CIAO2B, CISD2, CISH, CITED2, CKLF, CKS2, CLU, CNBP, COA3, COCH, CORO1B, COX14, COX17, COX5A, COX6A1, COX6B1, COX7A2, COX7B, COX8A, CRIP1, CRIP2, CSDE1, CST7, CSTB, CTBS, CTSB, CX3CR1, CXCL13, CYBA, CYLD, DDB2, DDIT4, DDT, DDX5, DECR1, DLD, DOK2, DSTN, DUSP1, DYNLL1, DYNLT1, EDF1, EEF1A1, EEF1G, EIF3E, EIF3F, EIF3H, EIF3L, EIF4B, EIF4G2, EIF4H, EIF5, EIF5A, ELOVL1, EMC6, EMP3, EPB41, EPHX2, ERH, ETHE1, ETV1, EVL, FABP5, FAM177A1, FAU, FCMR, FKBP11, FKBP5, FLNA, FNTA, FOSB, FTH1, FTL, FUS, FXYD5, FYB1, GABARAP, GADD45B, GALNT2, GGH, GIMAP4, GIMAP7, GLIPR2, GNG13, GNG4, GNLY, GPR174, GPR183, GRK2, GTF3A, GTSE1, GUK1, GYPC, H1-0, H1-4, H2AZ1, HBP1, HCFC1R1, HLA-A, HLA-B, HLA-C, HLA-E, HLA-F, HMGB1, HMGB2, HMGN2, HNRNPK, HPGDS, HSP90AB1, HSPB1, HSPE1, HVCN1, ICOS, IDH2, IER3IP1, IFITM3, IFT25, IGFL2, IKZF1, IL16, IL2RA, IL32, IL6R, IL7R, IL9R, INSIG1, ISG20, ITGB1, ITPR1, JTB, JUN, JUNB, KAT6B, KHDRBS1, KIFC1, KIR3DL2, KLHL42, KMT2E, KRT14, KRT16, KRT17, KRT5, KRT6A, KRT7, KRTCAP2, KRTDAP, LAMTOR2, LAT, LGALS1, LGALS7B, LIMD2, LIMS1, LMNA, LMO4, LPL, LRRN3, LSM6, LTB, LY6D, LY6E, MAF1, MAGOH, MAL, MAP1LC3B, MCM7, MEF2C, MGST3, MICOS13, MIF, MKRN1, MPG, MRPL27, MRPL40, MRPL41, MRPL51, MRPL52, MRPL57, MRPS12, MRPS16, MRPS21, MRPS34, MRPS6, MSH6, MT-ATP8, MT-CO3, MT-ND1, MT-ND2, MT1X, MT2A, MTA2, MTDH, MTHFD2, MTLN, MX1, MYDGF, MYL12A, MYL6, MZT1, NAA38, NAP1L4, NBAS, NCBP2AS2, NDFIP2, NDUFA1, NDUFA11, NDUFA3, NDUFA6, NDUFAF3, NDUFB11, NDUFB2, NDUFB3, NDUFB6, NDUFB7, NDUFC1, NDUFC2, NDUFS6, NDUFS8, NEDD8, NFATC3, NINJ1, NOL7, NOP10, NR4A2, NSD3, NUDT4, OAZ1, OST4, PABPC1, PAGE5, PAK2, PASK, PCBP2, PCMTD2, PDCD1, PDCD5, PDIA3, PELI1, PET100, PFDN2, PFN1, PGLS, PGM2L1, PHF19, PHLDA2, PHPT1, PI16, PIM2, PIN1, PLEK, PLK2, PLP2, PNKD, PNRC1, POLR2H, POLR2I, POLR2L, POMP, PPP1CC, PRG4, PRKCB, PSMB5, PSMB8, PSMB9, PTGES3, PTHLH, PTTG1, PYURF, RAB2A, RABAC1, RALY, RAN, RANBP1, RASA4, RBL2, RBMS1, RBMX, RBX1, RCSD1, RDH10, REEP5, REL, RILPL2, RIPOR2, RNASEH2C, RNASEK, RNASET2, RNF149, ROMO1, RPA1, RPL10A, RPL13, RPL13A, RPL21, RPL27A, RPL3, RPL30, RPL4, RPL7, RPLP1, RPS19, RPS2, RPS20, RPS26, RPS27L, RPS29, RRM2, RTKN2, S100A10, S100A11, S100A2, S100A4, S100A6, S100A7, S100A8, S100A9, SAMSN1, SARAF, SAT1, SCG2, SCML4, SDCBP, SEC11C, SEC61B, SELENOK, SELENOS, SELL, SEPTIN6, SEPTIN7, SEPTIN9, SERF2, SERP1, SERPINB4, SERPINB9, SF3B1, SFN, SH2D2A, SH3BGRL3, SIVA1, SLAMF1, SLC25A3, SLC2A3, SLC38A2, SLFN5, SMARCB1, SMIM12, SNRPD1, SNRPF, SNRPG, SNX20, SOX4, SPCS1, SPG7, SPNS1, SPTSSA, SQSTM1, SRGN, SRP14, SRPK2, SRRT, SRSF5, SSNA1, ST7, STARD3NL, STMN1, SUPT16H, SUSD4, SYTL3, TAP1, TBCA, TCF7, TERF2IP, TEX30, TIMP1, TMA7, TMEM14A, TMEM219, TMEM256, TMEM258, TMSB10, TMSB4X, TOMM5, TOP2A, TOX, TPM4, TPR, TRIB2, TRIM44, TRIR, TRMT112, TSC22D1, TSC22D3, TSHZ2, TSPO, TUBA4A, TUBB4B, TXN, TXNDC17, TYMP, UBA2, UBC, UBE2C, UBE2D2, UBE2I, UBE2N, UBE2T, UBL5, UQCC2, UQCR10, UQCRC2, UQCRFS1, UQCRQ, UROS, VCP, VIM, WDR83OS, YBX1, YWHAZ, ZC3HAV1, ZDHHC12, ZFP36, ZFP36L1, ZNF107, ZNF217, ZNF331, ZNF365

Column: 12943_2021_1419_MOESM15_ESM.xls-C5_TC-4-Unnamed_0; 12943_2021_1419_MOESM15_ESM.xls-C5_TC-4-Gene
Caption: the type-1-associated chemokines CXCL9 and CXCL10 in myeloid cells, fibroblasts and endothelial cells (Tables S**14**)  Additional file 15: Table S14
Genes (347): ABRACL, ACTB, ACTG1, ACTR3, AHNAK, ALOX5AP, ANKRD12, ANXA5, AP2S1, ARPC5, ARPC5L, ATP5F1E, ATP5IF1, ATP5MC2, ATP5MC3, ATP5MF, ATP5MG, ATP5MJ, ATP5MK, ATP5PD, ATP5PF, ATP6V0B, ATP6V0C, ATP6V1F, AURKAIP1, BATF, BOLA3, BRD2, BTG1, BTG2, C11orf98, CALM1, CARD16, CCDC124, CCDC167, CCL18, CCL4, CCR7, CD3D, CD48, CD52, CD55, CD69, CD7, CD70, CD8B, CD99, CDK2AP2, CDKN1B, CEMIP2, CFL1, CHCHD2, CHD1, CHMP2A, CIAO2B, CIB1, CITED2, CKLF, CLIC1, CLTA, COPS9, CORO1A, COX17, COX5A, COX5B, COX6A1, COX6B1, COX7A2, COX7B, COX8A, CREM, CRIP1, CRTAM, CSNK2B, CST7, CSTB, CXCL13, CXCR4, CYLD, DBI, DDT, DDX5, DNAJA1, DNAJB1, DSTN, DUSP1, DUSP2, DYNLL1, ECH1, EDF1, EEF1A1, EEF1G, EIF5, EIF5A, ELOB, ERH, ETHE1, EVI2B, EZR, FKBP1A, FKBP5, FTH1, FUS, FXYD5, FYB1, GADD45B, GAPDH, GIMAP1, GNG5, GNLY, GOLGA4, GOLGB1, GPR171, GPR183, GPSM3, GSTP1, GZMB, GZMH, H4C3, HCFC1R1, HCST, HINT1, HSBP1, HSP90AB1, HSPA1A, HSPA5, HSPA8, IER2, IFI27L2, IFITM2, IFITM3, IFNG, IGFL2, IL2RG, IL32, ISG20, JTB, JUN, JUNB, KLRB1, KLRC1, KRT14, KRT16, KRT17, KRT5, KRT6A, KRT7, KRTCAP2, KRTDAP, LDHA, LGALS1, LGALS3, LGALS7B, LSM7, LTB, LY6D, MAP3K8, MEA1, MICOS13, MIF, MRPL20, MRPL34, MRPL41, MRPL52, MRPL57, MRPS21, MT-CO2, MT-ND1, MT-ND2, MT-ND4L, MT-ND5, MT1E, MT1F, MT1X, MT2A, MTDH, MTLN, MYL12A, MYL6, NBAS, NDUFA1, NDUFA11, NDUFA13, NDUFA3, NDUFAF3, NDUFB10, NDUFB11, NDUFB2, NDUFB3, NDUFB6, NDUFC1, NDUFS5, NDUFS6, NDUFS7, NDUFS8, NEDD8, NME2, NOP10, NR4A1, NR4A2, OAZ1, OST4, PABPC1, PARK7, PDCD1, PDCD5, PDE4B, PDIA3, PFN1, PGAM1, PHPT1, PIK3R1, PIM2, PLEK, PLP2, PNRC1, POLD4, POLR2L, POMP, PPIB, PPP1CC, PPP1R10, PRF1, PSMB9, PSMD8, PSME2, PTGER4, PTPRCAP, PYCARD, PYURF, RABAC1, RBX1, REL, RGS1, RHOA, RNF149, RNF167, ROMO1, RPA3, RPL13, RPL13A, RPL21, RPL23A, RPL27, RPL27A, RPL3, RPL30, RPL38, RPL7, RPL9, RPS18, RPS2, RPS20, RPS25, RPS27, RPS27L, RPS29, RPS3, RPS3A, RPS6, RSRP1, S100A10, S100A11, S100A2, S100A4, S100A6, S100A7, S100A8, S100A9, SARAF, SAT1, SEC61B, SEC61G, SELENOH, SELENOW, SELL, SEM1, SERF2, SERPINB4, SF3B1, SF3B6, SFN, SH2D1A, SH2D2A, SH3BGRL3, SIVA1, SLC2A3, SLC38A2, SNRPE, SNRPF, SNRPG, SPCS1, SQSTM1, SRP14, SSNA1, STMN1, STMP1, SUB1, TAGAP, TALDO1, TBCA, TENT5C, TIMM13, TIMM17B, TIMP1, TMA7, TMEM256, TMEM258, TMEM35B, TMSB10, TNFAIP3, TNFRSF4, TOMM5, TPR, TRAPPC1, TRIR, TRMT112, TSPO, TUBA1A, TUFM, TWF2, TXN, TXNDC17, UBC, UBE2A, UBE2N, UBL5, UCP2, UQCR10, UQCR11, UQCRH, UQCRQ, UTRN, VIM, VPS28, VPS37B, WSB1, XCL1, XCL2, YIF1A, YME1L1, YPEL5, ZFP36, ZFP36L1, ZFP36L2, ZNF331, ZNHIT1

Column: 12943_2021_1419_MOESM15_ESM.xls-C6_TC-5-Unnamed_0; 12943_2021_1419_MOESM15_ESM.xls-C6_TC-5-Gene
Caption: the type-1-associated chemokines CXCL9 and CXCL10 in myeloid cells, fibroblasts and endothelial cells (Tables S**14**)  Additional file 15: Table S14
Genes (467): ACTB, ACTG1, ACTR3, ADAM8, ADD3, AGTRAP, ALDOA, ALOX5AP, ANAPC11, ANAPC16, ANKRD12, ANP32B, ANXA1, ANXA2, ANXA5, ANXA6, AP2S1, APBB1IP, APRT, ARHGDIA, ARL6IP5, ARPC1B, ARPC3, ARPC5, ATOX1, ATP5F1E, ATP5IF1, ATP5MC1, ATP5MC3, ATP5ME, ATP5MF, ATP5MG, ATP5MJ, ATP5MK, ATP5PF, ATP6V0B, ATP6V0C, ATP6V0E1, ATP6V1F, AURKAIP1, BATF, BAX, BBLN, BCL2L1, BRD2, BRK1, BSG, BTG1, BTG2, C11orf98, CALM1, CALR, CAMK4, CAP1, CAPG, CARHSP1, CCDC124, CCDC167, CCL18, CCND2, CCR7, CCT4, CD3D, CD3E, CD48, CD53, CD55, CD63, CD69, CD7, CD70, CD74, CD9, CD99, CDC37, CDK2AP2, CDKN1B, CFL1, CHCHD2, CHD1, CHD2, CISH, CITED2, CKLF, CLIC1, CLTA, CLU, COPE, COPS9, CORO1B, COX17, COX5A, COX5B, COX6A1, COX6B1, COX6C, COX7A2, COX7B, COX8A, CREM, CRIP1, CST7, CSTB, CTSA, CTSC, CTSH, CXCL13, CXCR4, CYB5A, DBI, DCTPP1, DDX5, DNAJB1, DUSP2, DYNLL1, DYNLRB1, ECH1, EDF1, EEF1A1, EEF1B2, EEF1G, EIF3F, EIF6, ELOB, ELOVL1, EMC6, EMP3, ENO1, EPB41, ERH, ETHE1, EVI2B, EZR, FABP5, FCMR, FIBP, FKBP1A, FKBP2, FKBP5, FTH1, FYB1, GAPDH, GFUS, GIMAP7, GLRX, GLUL, GNG5, GNLY, GPR183, GSTP1, GTF2H5, GZMB, GZMM, H4C3, HCFC1R1, HCST, HLA-A, HLA-B, HLA-C, HLA-DQA1, HLA-DQB1, HLA-DRB1, HPRT1, HSBP1, HSD17B10, HSP90B1, HSPA1A, ICOS, IFI27L2, IFITM2, IFITM3, IL2RA, IL2RG, IL32, ILK, ITGAE, ITGB2, ITM2C, JPT1, JUN, JUNB, KRT14, KRT16, KRT5, KRT6A, KRT7, KRTCAP2, KRTDAP, LAMTOR1, LAMTOR2, LAMTOR4, LAMTOR5, LAT, LBH, LDHA, LDHB, LGALS1, LGALS3, LGALS7B, LIMD2, LMNA, LSM7, LSP1, LY6D, MAL, MEA1, MGST3, MICOS13, MIEN1, MIF, MIIP, MRPL36, MRPL4, MRPL51, MRPL52, MRPL55, MRPS12, MRPS15, MRPS21, MRPS24, MRPS6, MT-CO2, MT-ND1, MT-ND2, MT-ND5, MT1E, MT1X, MT2A, MTCH2, MTLN, MYL12A, MYL12B, MYL6, NACA, NBAS, NDFIP2, NDUFA11, NDUFA13, NDUFA3, NDUFA6, NDUFAF3, NDUFB10, NDUFB11, NDUFB2, NDUFB3, NDUFB7, NDUFC2, NDUFS5, NDUFS6, NDUFS7, NEDD8, NHP2, NIBAN1, NME2, NME3, NOP10, NOP53, NR4A2, OAZ1, ORMDL2, OST4, OSTC, PA2G4, PABPC1, PARK7, PASK, PCBP1, PDCD5, PDIA3, PEF1, PFN1, PGAM1, PGK1, PHLDA2, PHPT1, PIK3R1, PIN1, PKM, PLAAT4, PLP2, PMVK, PNKD, PNRC1, POLR2E, POLR2I, POLR2K, POLR2L, POMP, PPA1, PPIA, PPIB, PPP1CA, PPP1CC, PRDX1, PRDX3, PSMA1, PSMA2, PSMA4, PSMA7, PSMB1, PSMB2, PSMB3, PSMB6, PSMB9, PSMC3, PSMD8, PSMD9, PSME2, PTPRCAP, PYCARD, RABAC1, RAC2, RAN, RBX1, REL, RHOA, RHOC, RHOG, RHOH, RIPOR2, RNF149, RNH1, ROMO1, RORA, RPL10A, RPL11, RPL13, RPL13A, RPL14, RPL18, RPL18A, RPL19, RPL21, RPL22, RPL23A, RPL26, RPL27, RPL27A, RPL29, RPL3, RPL30, RPL32, RPL34, RPL35A, RPL37, RPL37A, RPL38, RPL4, RPL5, RPL6, RPL7, RPL9, RPS12, RPS13, RPS14, RPS15A, RPS18, RPS2, RPS20, RPS21, RPS23, RPS25, RPS27, RPS27A, RPS27L, RPS29, RPS3, RPS3A, RPS4X, RPS6, RPS7, RPS8, RPS9, RPSA, RSRP1, RSU1, S100A10, S100A11, S100A2, S100A4, S100A6, S100A7, S100A8, S100A9, SARAF, SAT1, SDF4, SEC11A, SEC61B, SEC61G, SELENOH, SELENOW, SELL, SERF2, SERPINB4, SF3B6, SFN, SH2D2A, SH3BGRL3, SLC1A5, SLC25A3, SLC2A3, SLC75A1, SLIRP, SMCHD1, SMIM29, SNRPB2, SNRPD3, SNRPE, SNRPG, SOD1, SPCS1, SQSTM1, SRP14, SSNA1, SSR4, SUB1, SUMO2, SYNE2, TAGLN2, TALDO1, TBCB, TENT5C, TIMM13, TIMP1, TMA7, TMED2, TMEM123, TMEM14A, TMEM208, TMEM256, TMEM258, TMEM50A, TMSB10, TNFAIP3, TNFRSF4, TNFSF10, TPI1, TPM3, TPT1, TRADD, TRAPPC1, TRIR, TRMT112, TSPO, TSTD1, TWF2, TXN, TXNDC17, TYMP, UBC, UBL5, UGP2, UQCC2, UQCR10, UQCR11, UQCRC1, UQCRQ, VAMP8, VIM, WDR83OS, YIF1A, YPEL5, ZFP36, ZFP36L1, ZFP36L2, ZNF331

Column: 12943_2021_1419_MOESM15_ESM.xls-C7_TC-6-Unnamed_0; 12943_2021_1419_MOESM15_ESM.xls-C7_TC-6-Gene
Caption: the type-1-associated chemokines CXCL9 and CXCL10 in myeloid cells, fibroblasts and endothelial cells (Tables S**14**)  Additional file 15: Table S14
Genes (300): ABI3BP, ACOT9, ACTN4, ADIRF, AEBP1, ANKRD28, ANXA1, ANXA2, ANXA4, ANXA5, AP3S1, APOD, APOE, ARHGDIA, ATF5, ATP5MC1, ATP5MK, B2M, BAIAP3, BTG1, C1QTNF1, C1R, C1S, C3, CALD1, CALU, CAST, CAV1, CAVIN1, CAVIN3, CCDC80, CCL2, CCR7, CD151, CD52, CD59, CD63, CD69, CD74, CD79A, CD9, CDKN1A, CDO1, CFD, CFH, CISH, CLEC3B, CLIC4, CLU, CNN2, CNN3, COL12A1, COL1A1, COL1A2, COL3A1, COL6A1, COL6A2, COL6A3, COX17, CRIP1, CRYAB, CST3, CSTB, CTNNA1, CTSK, CTSL, CXCL12, CXCL13, CXCL14, CXCR4, CYB5A, DCN, DOK2, DPT, DSTN, DUSP1, EDF1, EEF1A1, EFEMP1, EMP1, EZR, FABP5, FBLN1, FBLN2, FBN1, FGF7, FGL2, FKBP10, FKBP1A, FKBP2, FSTL1, FTH1, FYB1, GALNT2, GLUL, GNG13, GNG5, GNLY, GPR183, GPX3, GSN, GSTP1, HLA-A, HLA-B, HLA-C, HPGDS, HSP90B1, HSPA8, IFI27, IFITM2, IFITM3, IGFBP4, IGFBP5, IGFBP6, IL16, IL9R, ISLR, ITGB1, ITPR1, JUN, JUNB, KDELR2, KRT14, KRT16, KRT17, KRT5, KRT6A, KRTCAP2, KRTDAP, LAPTM4A, LAT, LGALS1, LGALS3, LIMD2, LMCD1, LMNA, LMO4, LRP1, LTB, LUM, LY6D, MAL, MFAP4, MFAP5, MGP, MGST1, MGST3, MIF, MMP2, MT-CO1, MT1A, MT1E, MT1F, MT1G, MT1M, MT1X, MT2A, MXRA5, MYL6, NDUFB11, NDUFB2, NFIB, NME1, NNMT, NR4A2, NUPR1, ORMDL2, PABPC1, PASK, PCOLCE, PDIA6, PDPN, PFN1, PHPT1, PI16, PIM2, PLA2G2A, PLAC9, PLP2, PLPP1, PLPP3, PLSCR1, PMP22, PNRC1, POLR2L, PPIB, PPIC, PRDX3, PRG4, PRRX1, PTGES, PTHLH, PTPRC, PTX3, RAB13, RABAC1, RARRES2, RBMS1, RBX1, REXO2, RHOB, RNH1, ROMO1, RPL13, RPL13A, RPL15, RPL23A, RPL26, RPL27A, RPL29, RPL3, RPL30, RPL34, RPL37, RPL38, RPL4, RPL7, RPLP0, RPS14, RPS15A, RPS18, RPS2, RPS20, RPS23, RPS24, RPS25, RPS27, RPS27L, RPS29, RPS3A, RPS4X, RPS6, RPS7, RRBP1, RTL8A, RTL8C, S100A10, S100A11, S100A13, S100A16, S100A2, S100A6, S100A7, S100A8, S100A9, SARAF, SCG2, SEC61B, SEC61G, SELENOM, SELL, SERF2, SERPINB4, SERPINF1, SERPING1, SERPINH1, SFN, SH3BGRL3, SLC2A3, SLC39A14, SOD2, SOD3, SPARC, SPNS1, SPTSSA, SQSTM1, SRPX, STEAP1, STEAP4, STOM, TERF2IP, THBS1, THY1, TIMP1, TMA7, TMEM176A, TMEM176B, TMSB10, TMSB4X, TNC, TNXB, TOB1, TOMM5, TOP2A, TPR, TSPAN4, TSPO, TUBB6, TXN, TXNDC17, TYMP, UBC, UBL5, UQCC2, UQCRQ, VAMP5, VCAN, VIM, ZFP36, ZNF331
